Paper: PMC3548427
Source: Rummagene, which extracts columns of genes from supplementary tables. Genes are given as human symbols even where the study used another organism, and not in the table's order.

Column: NIHMS391279-supplement-2.xls-denovo_mutations_snpeff-GENE
Genes (1692): PRP4K MLLT3 MRPS27 LARGE1 FUT2 KCNIP1 CUL3 SPRED1 AKT3 DPH5 RABGAP1L PPP2R3A SCARF2 MAPK4 EYA1 ATG101 UBTF DOT1L CEP83 LRP5 ZRANB3 LYPD6B AKAP6 MYCT1 SPAG17 SETD1B DEFB134 TENM2 RALYL RHBDD1 JAML RIMOC1 CRHR1 CDH4 TXNDC16 PECAM1 SAMD9 C6orf89 TRAF2 PIPOX KYAT3 SMAP1 RPS23 DPY19L3 PDE1B CDH18 ATF5 ZBTB37 FKBP5 RASA1 LAMA2 MRM2 GRIN3A EFCAB8 SKAP2 SUZ12 GABRP SRGAP2B TMEM132D NRP1 PLGLB2 RAP1GAP2 CADM1 CABLES1 GALNT18 NECAB1 URB2 NUP205 CDK19 GRIN2A TCF12 DGKB NELL2 LRRFIP2 MPPED1 PTPN2 HLA-F LRFN5 NEO1 NCOR2 HGF CHST8 CDK13 SGCD KHDRBS2 ST7 VANGL1 PEX5L FAM53A GNE IL23R VTCN1 ZNF362 IL15RA PACRGL SCARA3 THOP1 PLSCR2 PRTFDC1 HS2ST1 KCTD20 CMTR1 SGSM2 POLE2 TTC27 ANKS1B DPP6 CLIP4 KCNB2 RTTN DNAAF1 PDLIM5 PPT2 MAD1L1 SHISAL2B PRPF31 MTHFD1L GFPT1 LRRTM4 TMEM184B TRIQK VCL GATB ADGRL2 ADCY2 STK3 TASOR2 KARS1 FMN2 VPS28 PKNOX2 FLRT2 PTGER3 PNPLA1 TOP3B NRG3 C3AR1 CRISPLD2 PIK3C2A TBPL1 PSMB7 ENPEP CCDC178 TEAD1 CAPN13 RELN ZNF319 VWA3B SHPRH ZDHHC5 CDH6 MCRIP2 CYRIB ZNF429 BCLAF1 ZMYM4 ANO1 ADRB2 PSMG4 TRABD SLC16A12 AP1B1 F13B TNRC6B COXFA4L2 RBPMS ANKRD12 ZNF365 TMEM268 RPAP1 EXD3 KHDRBS3 RAD51B PPTC7 PCDH7 TLR9 NOL9 CFAP53 H1-5 RARB SVEP1 SH2D4A SPMIP2 GSN WDR26 SMG6 MMP26 CRACD ADARB2 PSAT1 VPS50 CDH23 NID1 VEPH1 CMTM4 NUFIP2 KDM5B ST18 ATP2C1 GALNT2 ZNF638 SLC24A3 MEF2A CYP11B2 ADGRA3 ZMYM2 ABTB2 TRA2A ARHGAP15 RNLS CTNND1 CLEC16A VIPR2 JCAD MMP15 SLC8B1 STEAP4 PLAAT4 ATAD2B ARHGAP5 CTNNBL1 OTUD7A VPS4A NTRK3 MTUS1 PHACTR2 ITPKC LYPD6 TMEM45B TACC2 MYL1 CDYL2 DERA NOTCH2 KIF1A PCDH9 PLVAP ZMAT4 CNTNAP2 FOXN4 MIEF1 SLC6A17 ATP8A2 ANKRD6 YTHDF1 TRIM33 RIMS2 NIPSNAP1 PTPRZ1 NMT2 GPC6 ZNF563 RGL1 SFI1 CFAP90 ANO3 PRKAR2A SNX13 TFEC NTRK2 LRP1 ERI1 MAMDC2 COL21A1 QTMAN MYRFL DDAH1 CACNG8 ZNF304 THEMIS SHQ1 ABL1 HPSE CNIH4 KLHL1 GNB5 CYRIA WDFY3 CNNM2 CD46 PTPRG ABRAXAS2 SRGAP2 PDE9A SRBD1 FCGBP SERPINE3 WFDC1 DCLK1 EPHA6 HAUS2 TASOR PBX1 ADAMTS7 ANAPC15 TMEM168 PYCR2 S100Z PTPRK NEK6 ALPK2 FBXL17 ATCAY OGFOD2 SNX25 DSCAML1 HSD17B4 JMY LHX4 CTSG SMYD3 EYS KATNIP UNC5C RAI1 UST SPATA21 CPA3 ZNF800 SLC60A1 ACBD5 LAMTOR5 DPYD MEGF9 SLCO4C1 DPH6 RASSF8 TMEM45A AFF3 CEP170 CLSTN2 PSMD7 GLYAT CKAP2 BMERB1 ENOX1 INPP5F RANBP10 CLIP2 MGAT5 INTS15 VRK2 PLXNA1 TTC39A ZC3H3 INVS GPHN CACNA2D1 SHB TGM3 ULK4 KIF13B AP2B1 SLC22A15 PDGFD CNBD1 LCOR DEPDC1B ESR2 BLVRA TNNC1 KIAA1328 YES1 DOCK5 ATP1A3 NOP14 RPRD1A ELF1 ATP9B NUP58 CHD7 RYR3 NCALD CFAP61 SLC9D1 TUB MAP9 BBOF1 APPL1 ATXN7L1 CYTH3 RNF217 GOLGB1 ELAVL2 SLC35F1 SIN3A ATP6V1H RGS6 SLC35F3 PTPRO ANKRD18B ASRGL1 OXTR GRIK2 ZNF484 ANGPT4 KIF11 GABRG2 TRIM17 CNN3 EXT2 RASGRF2 SNRPN AHCYL2 MAP7 BNIP1 RIPOR1 ACSS3 PDZRN3 UNC5D SPIRE1 GAS2 RAB20 SLC24A2 RIPOR2 SHROOM3 TMEM200A PRSS33 MCF2L2 PTCH1 SGCZ SLCO1B1 RET HIPK1 MAP4 NAGLU SAMHD1 PGBDF MIDEAS CHD8 SQLE ACTL8 PTPRD SYTL2 NFKBIZ NRXN1 MYO1C XIRP2 C11orf65 SLC7A8 DDX47 PLCB4 ASCC3 TDRD7 TMEM67 MYO9B PKD1L3 KDM3A MCF2L COX16 SORCS3 C3orf62 OR8G1 OR8K5 GRM7 LRP1B GRIA1 CAMKMT CCDC7 PSMA6 MARCHF3 HMGCLL1 CCNT1 FGD6 SNX30 FBXL18 RGS22 ASTN1 EIF4E3 SLC25A42 SOX6 ERMN ACOT12 ATP11B GLTPD2 KANK4 DSC3 NACC2 SLC9A9 GULP1 PGGT1B MYO6 DIXDC1 SMOX CNTNAP4 RPIA PPIP5K2 MYO9A RNF138 MUL1 DLGAP2 ABCA13 ITGA9 MTREX RUNDC3B EQTN FHIT CRYZL1 PALMD ARK2N RNASE2 TXNDC11 DLGAP1 ZNF407 ANP32B KIF3A FNBP1L QSOX1 CHST11 PLXNA4 ZNF345 TANGO6 NFATC1 PARP1 OSBPL8 ADAM10 PHKB SLC18A1 ZSCAN26 ANKRD13A COL5A1 TRIO ADAMTS2 ENY2 GJA4 AHSA1 TEX35 STAB2 DTNBP1 KAZN FARP1 FAM110B PRKCE PARD6B WWP2 EFNA5 PRR16 CNOT4 GINS1 BMP1 IRF3 ZFAND4 TEX14 PCDH15 MRPL44 NDUFAF6 PACSIN2 CTBS FCGRT SLC1A3 LARS2 MCC CTDNEP1 CDK14 BHLHE40 MTMR12 SIRPA BARX2 ANP32E SMARCAD1 MDGA2 OPCML RGS14 TM6SF1 DCANP1 SLC25A51 EPHB1 IL40 MGAT4A WDFY4 NCEH1 SMPDL3B ZFR2 PLOD2 ATXN7 KCNIP4 EHF FBXO7 BBIP1 SPTBN2 CBLB SLC1A2 GPC5 SLC25A21 SBF2 ZNF783 EYA2 DTNA ZFP64 CLINT1 PLEKHG1 TADA3 CTDP1 MYT1 ZNF679 TRAPPC9 AHI1 ATG10 MMP13 IL18 XYLT1 ATRNL1 PLAGL1 RNF115 GRB10 NF1 GCNT2 MYLK VPS13B TAFA4 PKIB LYN IDH2 ITPR1 BIRC6 TNNI3K WRN CYP4F2 SMURF1 GRIK5 GNPAT ZNF609 EFCAB13 FAM168A IL17RB DNAAF11 ABCA6 POM121 SPEN PPFIA2 CHCHD3 CCS ZDHHC7 NT5DC3 HM13 TERT MAN1A1 EPHB2 DAB2IP ADAMTS6 NSUN2 ZNF487 IL6ST MRGPRX3 DUS3L NDUFS3 KCNH5 LIMS1 VPS13A TRIB2 SOX5 GMDS MAPK1 AVL9 LTV1 DDX52 SP100 DIPK1A CHSY3 PUM1 SURF4 HTR4 ZFP14 ZNF225 GIGYF2 RBM26 HTRA3 TTLL6 KCNQ5 HMOX2 PHACTR1 LARS1 PNPLA6 KRTAP3-2 GRIA4 RFPL4A CSF1 COL25A1 RIPK1 SPTBN1 PEX11G RSAD2 ATXN1 MAPK10 TRIM51 AIG1 CD38 RECQL MTMR7 VPS13D DNAJC17 ACER3 MYO18B IMMP2L TNIK USP6 BOD1 ATP5MK CSMD3 CADPS2 FHIP1A FLT1 KCNK13 FGF1 SRFBP1 NFATC3 AP5S1 NELL1 ACTN2 CRB1 SLC12A6 IGSF21 QSER1 NRG1 ATP10D RRM2B CXXC4 BCAS4 SCUBE2 EVA1C XRN1 KPNA5 TEP1 DUSP29 GHR SP110 MMP8 ADORA2B NTMT1 RTN1 RASGEF1C HECW1 IFT140 PHF20 TBC1D30 GRID2 FSTL5 ANTXRL PCBP3 TCERG1L ABCA1 CSDE1 STAT5A CPNE4 MAP3K19 SRGAP1 ELL CDC42BPA STK17A INTU FRMD4A CADM2 PCBD2 STXBP1 COL6A3 UBE2D3 DYSF ABCA12 BLTP1 FAM222B CAMTA1 SLC8A1 USP34 DGKG ABCC4 LEPROTL1 LMBRD1 RBAK TMC1 TRIM39 UNC45B CMSS1 ADAMTSL1 MAEL NXPH2 FSD1L CFAP70 DAP3 GLI2 GK5 MEIS2 CHLSN EIPR1 SHC3 TMEFF2 MYO3A PRKAG2 KCNK10 SLC2A1 PDE4D RIMS1 TRRAP LRMDA DOP1B MICAL3 SIPA1L3 XYLB B4GALT6 PARD3 SNX27 SMARCD2 SLCO2B1 SLC39A11 RBKS THADA CREBBP DYM FSCN2 MFHAS1 C1orf146 FBN2 ORAI2 KPNA1 CTNND2 KSR1 RERGL MATR3 NPAS2 HPSE2 WAC CIMAP3 UBN1 NDUFAF2 TAFA1 ZNF451 STXBP5 TICRR PIAS1 BHMT2 RBFOX2 DISC1 HS3ST3B1 TBL1XR1 GLRB PTPN21 TTC31 BACH1 MORN1 CD28 TSHR PIP5K1A SLC24A4 ST8SIA6 ARHGAP35 SLMAP LPXN CDH12 DDHD1 CLMB RIMKLB ACSL6 HRC NT5C1A HS6ST3 PRKCZ COASY KRTAP20-1 TMCC3 RORA ZER1 TBC1D5 CATSPERT CDK11A PPARG SYT9 RAB40B AGBL3 MYBL2 UBE4B AGPAT3 GAB4 SNTG2 SPARCL1 GALNT17 GABPA HCAR1 CACHD1 TMX3 TGFA CNTN4 LDLRAD3 WNT9A ALDH1A2 WFDC2 PSME3 DIAPH3 MLLT10 UGGT2 GPR183 ZNRF1 KCTD1 CLEC4F INPP5A ACP5 DAP JAK1 EPB41L3 IL19 EEPD1 ASTN2 CTNNA2 IL22RA1 XRCC4 CRK SHANK2 KALRN SLC2A13 GSPT1 BHLHA9 PKHD1 SCIN RAB11FIP1 ADGRD1 EHBP1 GMPR ZNF787 SMC3 KCNQ2 RBFOX1 SLC7A14 MZF1 ZNF740 KCNN3 ADGRB3 EXOC6B CRACDL ANK3 TTC13 PARP12 ZC3H4 BICC1 GNA11 STIM2 NUMB FKBP10 GPR160 NPAS3 PHLPP1 SLX4IP LAPTM5 EXOG PLCG2 SNTG1 MBNL1 AMZ1 PAX5 DLEU7 RSRC1 MSRA MACROD2 TBC1D9B PTBP3 GRM8 BACH2 RETREG1 ABCD3 TNFRSF11B SLC35D4 JARID2 PIERCE1 ATG3 SEC16A TBC1D1 IQSEC1 DRC8 CDKAL1 MINAR1 ONECUT1 DNAH10 ERG KMT5B NLRC5 PSTPIP2 CLK4 INPP5B ARNT2 DLC1 EPS8 CHRM3 NXPH1 TINAG LHFPL2 LDB3 ZNF234 TLL1 DTX1 SDK1 TRIM48 EDIL3 CDC123 CARD11 WWOX GALNT14 ARHGEF4 DOCK2 SPATA16 MTURN PPP2R2A JPT2 FAM193A IGSF9B MBNL2 ZNF500 DHX37 C5orf52 HSP90B1 ATP5F1C KCTD10 DNAH5 JHY CYFIP1 DHDDS FRAS1 SLC4A4 PDE3B MPHOSPH8 SLAIN1 PLCB1 LRRK2 ERBIN CMKLR2 HEXB WDR1 YPEL3 AGMO ZZEF1 NALF1 DOCK4 RBP2 CAMK2B PROM1 SGSM1 LRRK1 TP63 NDUFS4 ARIH2 RASA2 NDST3 AP1S3 PEX5 PSMA1 GPBP1 BRIP1 ACOT7 OR10J1 CPPED1 DEFB116 KIAA1549L PRRC2B GIPC1 PRKG1 SLC12A2 ZNF521 TMPRSS11D SEMA3D AFG2A LHFPL4 COX4I2 ZBTB2 CLASP1 CLPTM1L VEZT SLURP1 SLC9A5 MZT1 TMEM26 EML6 VAV3 CCDC6 COMMD1 ATP8B4 PACRG RBM4 AFF1 ERBB4 PLEKHA7 MCTP2 SCAI PDE3A DCHS2 RPH3A ITK CCDC85A POU2AF1 MAPK14 KCNH6 HYCC1 FANCA GNAO1 ECE1 MGLL CA10 PTPRA ZFYVE28 LDB2 ARMC9 IQGAP2 IRF2 CCBE1 IDE MTMR6 WSCD2 ADAMTSL3 UBE3A EIF3J NEGR1 CADPS IPCEF1 LYAR BFAR NUAK1 CATSPERE OTX2 KRTAP5-11 RALGPS1 GRK6 MSANTD2 OPTC ZNF236 TYW1 PAQR7 CCDC170 C1orf141 SEPTIN9 CFAP43 IP6K3 CYP2C19 PPP3CC GARIN5A LILRB4 PARK7 ME1 EFCAB6 PRKN EYA4 ZNF257 C2orf78 TMED2 ALMS1 CFAP299 CFAP77 FRY CHD6 EXOC6 FAM229B ILDR1 ATG5 PDGFRL RIC3 KIF20B NEK1 POU6F2 FOCAD KRTAP10-1 SORL1 NAV3 CAPN8 ZNF202 MICU1 ADA LRBA ELAVL1 TJP2 PSMD14 EPB41L1 ECI1 CDK2 RRAGC SDR9C7 ST6GALNAC3 ANO2 CEP350 PAPOLA LONRF2 COG5 TFDP1 TRIM52 FASTKD2 CACNA2D3 ARHGEF10 KCND2 XXYLT1 RHBDL3 UHRF2 SLC12A4 KCNAB2 TBC1D22A UTP20 RPL34 LUZP2 THRB CD8B2 CYP2D7 MAGI2 SUSD6 PIK3AP1 TPX2 AKR1C3 POLR3B SETD3 ABCG1 VWA5A GALNTL6 NFIC ART1 MPP2 TRAF3IP2 NLRP13 OR4E2 MEIG1 SYNDIG1 LRRC1 KIAA0232 IMPA1 IFT88 ATP9A B3GLCT ADAR PID1 MIPEP SORBS2 RABEP1 FHIP2B FIG4 NBL1 SNX31 ERC1 SORCS2 RGPD3 SH2B3 PROS1 FKBP3 RAP1A GARIN2 L3MBTL4 BMPR2 NEDD4 CSNK2B HSH2D RBM27 LRRC7 HECTD1 INMT ZC3H14 DYNC1LI1 TSPAN2 JAZF1 FGGY FCHO2 ITGAD ITSN2 EPCAM FREM1 SCLY ARK2C CTNNA3 POGZ LRRC9 ATP1A1 GABRB1 APOBEC4 FIBP SLC39A3 RSBN1 ANK1 AP2A2 SYT14 RERE FAM135B UEVLD KLHL32 NAV1 BMP5 ICA1 DEGS2 SLIT3 KIDINS220 CERS6 NPHP4 ATG14 ADGRB1 PAK2 RIC1 KLF14 DCC B4GALT5 PLD5 MCTP1 SEC16B IPO13 NOD1 MTOR GNB1 CORO2B ITGA2 SFSWAP RAB3IL1 NRXN3 EBF1 CCL4 ELK3 GNAT2 RAB10 TRIM2 PARD3B EFCAB9 ELFN2 LRCH1 SAMD12 LRRC8D GLG1 RAPGEF2 NTNG1 SHISAL1 SH3GLB2 FBLN1 GRK5 ALPK3 TCF4 ANKS1A PTEN PRDM16 DLG2 MYO3B SLC38A12 RIT2 EIF3B STOX2 PCCB ATP6V1A ANKS6 SMURF2 SLC12A8 C1RL KCNQ4 TGIF2 GUCY1A2 CERK FREM2 DRC11 KCNH8 LSAMP TSLIG1 GAK SPSB1 UBAP2 CACNB2 HCN1 BPIFB3 PTPRN2 RANBP17 RGPD4 PPM1H LRIG2 FBLN2 COLGALT2 OPTN UBE2F RPS6KC1 ZNF670 BCAR3 MYBBP1A RGS9 MYO5B PDE4B JAKMIP2 AUTS2 MPHOSPH6 COBL HEPHL1 CCDC25 AGAP1 ATE1 TBC1D15 ANXA6 KCNH7 DPF3 PDZD2 ADAM12 MELTF OR8A1 QTGAL TMEM108 INSIG2 FHAD1 BORCS7 CHD9 SLC8A2 OCA2 XCL2 LMO4 MYO16 PKD1L1 CCNI DGKZ MET ISLR CCND3 COL4A2 LPIN2 SEMA5A NCAM2 XKR4 ELAVL4 BMPR1B MECOM SIL1 NUP98 GALNT13 LRIT2 SLCO3A1 MSI2 GLIS3 FCN1 GALNT7 RDH14 UGGT1 VPS8 AGBL4 MAN1C1 HCRTR1 PLA2G2D TTC28 JUP TLE1 NBEA CPED1 LRRIQ1 CREB5 TP53BP1 CSGALNACT1 DPP10 FUT8 NLGN1 SLC9B2 FNBP1 STAU2 KCTD16 IL1R1 GXYLT2 PHIP GNAS XPNPEP1 HTR5A STAG1 COL4A1 CBFA2T3 SLTM FKBP6 RIN2 ANKHD1 SYK FAM222A COP1 SGMS1 EP300 CFAP251 STX8 FARS2 ADK MPP7 BTAF1 MMS22L BMP7 ESR1 ARRDC5 SH2D1B GCN1 ARB2A CUL4A CTDSPL2 DPCD IL37 COCH SERPINB12 PRMT7 CHL1 ZNF37A PTPN3 MCPH1 GLI3 INSL5 TLR3 MGA ZNF704 PCLO TRPS1 SRRM4 BOK C1orf21 ADAP1 EPB41L5 PTPN1 STIM1 RELCH YPEL5 SLC2A12 PTK2 ACVR2B NT5C2 ATP5ME MEGF11 PRODH OTOG PKHD1L1 MYO1F OSBPL10 UNC79 ZFPM2 ZCCHC14 TUSC3 TNR LUC7L CCDC171 DZIP3 CDC42BPB EEF2K GPHRB OLFM3 RAPH1 PTPRT GABRB3 ZNF608 IL33R PIK3C2G SORBS1 SMARCA2 VWCE KCNAB1 GSK3B CEP112 STK32B PDE4C CHMP1B ARHGAP24 TTLL4 CTBP2 ZNRF3 PLPP1 TAMM41 FOXJ3 HTT FSHR ADAMTS12 PTPN13 MMP16 PCNX1 GNA12 NSMCE2 CCN2 SPEG DAB1 PBK SSBP3 MYRIP CDH13 CEP162 SLCO5A1 TCF7L2 GFOD1 NLRC3 PCNX2 LYRM4 PHACTR3 PPP2CB KIF6 SPOCK1 MAPKAP1 RASAL2 RREB1 CSRNP3 CDYL CNTN5 FERRY3 IHO1 OPRPN NFIA LRIT3 MLLT1 GIMAP7 NCBP1 CSMD1 FSTL4 WDR76 SCFD2 SIMC1 C9orf50 H2BC13 SLC44A5 FGF14 TUBGCP3 SPTBN4 CRYM PER1 CA5A RPS6KA2 GPR31 PTPRJ PCSK2 STPG2 PDE1C NIPBL HRH4 KNL1 APP DCDC2B ROCK2 HBE1 GABBR2 ABCA5 GAREM1 TF RAPGEF6 RNGTT ROR1 EPHA5 ITGA1 TLX2 RNPEP ADAM7 ITGAE RAPGEF5 ANK2 CD86 SMAD2 SLC27A4 XRCC6 KLHL6 AIRIM CBX1 SMC1B ECT2 CEMIP2 NRAP TATDN1 CASR KIF26B ABCC11 FRMPD2 USP54 DNM1 TRAFD1 HHAT RPH3AL KCNH1 EVC PLEKHH1 PSMA5 F13A1 SNX29 RAPGEF4 SLC27A6 ARMH4 CCL2 MSI1 TRAK1 SVIL ANXA4 EPB41 NHSL1 CEP97 GOLGA1 GSK3A MYOM3 PRKG2 C11orf58 MGAT5B ARHGEF7 SCN8A DEPTOR ITPR2 PHF14 SLC4A5 SND1 CTSH SPTLC2 ZFYVE9 LYST PRKCA UBE3C WASF2 SNX7 FIGN CLCN1 C1orf94 EXOC4 INPP4B OR4X2 ROBO2 TRMT44 ELMO1 ZDHHC20
